Source: Rummagene, which extracts columns of genes from supplementary tables. Genes are given as human symbols even where the study used another organism, and not in the table's order.

Genes (16): ABR, APOC1, CACNA1A, CHD2, CHODL, CLIC4, CNTNAP2, GCH1, KCNJ15, LRIG1, PSD3, PTPRN2, SORCS1, SORL1, SUDS3, USP32
Column: 10038_2022_Article_1050.nxml--Nearest_gene
Caption: studies in East Asian populations have been unable to replicate the significance of the p.R**4**  Rare variants associated with AD in East Asian populationsEuropean (non-Finnish)APPMLKLTREM2PLD3SHARPINUNC5C

Genes (6): APP, MLKL, PLD3, SHARPIN, TREM2, UNC5C
Column: 10038_2022_Article_1050.nxml--Gene

Paper: PMC9968656
